Paper: PMC11176559
Source: Rummagene, which extracts columns of genes from supplementary tables. Genes are given as human symbols even where the study used another organism, and not in the table's order.

Column: mmc1.xlsx-sTable_6-sTable_6
Genes (102): AFF3, AP4M1, ASAP3, ASB16, ASB8, ATP5MJ, ATRIP, CANT1, CBLN3, CCDC106, CCDC200, CCDC68, CCHCR1, CCR5, CEACAM4, CERCAM, CHCHD4, CLDN16, CSDC2, CSTPP1, DCTN3, DDB2, DDX17, DGKZ, DHDDS, DHRS11, DISP3, DR1, EFNA1, ERGIC2, FKBP9, GGNBP2, GLYCTK, GNAI2, GNB2, GOLGA6L9, HAPLN2, HLA-C, ID1, IFNAR1, KLHDC10, LGALS9C, LRRC37A, LYZ, MACF1, MARCHF2, MEOX1, MPP3, MUC1, MYBPC3, NBR1, NEK6, NKAIN4, NUP160, NUTM2D, NYNRIN, ODF2, OR10AD1, ORC3, ORM1, PABPC4, PARP9, PDE6G, PIGW, PMF1, PNPO, PRIM1, PROB1, PRR14, PSORS1C1, PTPN13, RBM5, RBM6, RFWD3, RPS17, SARAF, SDR16C5, SEC61A2, SLC25A28, SLC25A44, SLC26A1, SLC50A1, SMIM22, SPATA24, SPRYD4, STK36, TLR2, TMEM106A, TMEM120B, TNXB, TRIM15, TSPOAP1, USP16, ZBED8L, ZBTB1, ZBTB25, ZFAND4, ZNF257, ZNF3, ZNF689, ZNF79, ZNHIT3

Column: mmc1.xlsx-sTable_7-sTable_7
Genes (124): ABHD16A, ACSF3, ADAMTSL3, AEBP2, AP4M1, ATF6B, ATP5MG, ATP6V1D, ATP8A2, BMP8A, C4B, CARF, CCDC186, CCDC200, CCHCR1, CCR5, CEBPG, CHCHD7, CINP, CLCC1, CLEC18A, CLEC4M, CRABP1, CSNK2B, CTC1, CTSB, DCTN3, DDX17, DHRS11, DMPK, DR1, DYNC2H1, EFNA1, ERBB2, ERGIC2, FAM219A, FDX2, FLVCR2, FRRS1L, GNB2, GOLT1A, GPR156, GRK4, HAPLN2, HIP1, HLA-C, HLA-DQA1, HLA-DQA2, HSPA1A, HSPA1L, HYAL3, ID1, IFITM3, IFNAR1, INPP5B, IREB2, IRF5, LRRC37A, LYZ, MACF1, MALSU1, MCM4, MDH2, MEOX1, NDUFS6, NKAIN4, NPFFR1, NYNRIN, OR10AD1, ORC3, PABPC4, PALS1, PICK1, PISD, PMF1, POLR1H, POR, PPP1CB, PPP1R11, PPP1R1B, PRRC2A, PTPN22, RAB7A, RAMP2, RBM6, RETREG3, RNF14, RNF39, RNF6, SARAF, SEMA3F, SHD, SIRAL2, SIX5, SLC25A28, SLC25A44, SLC44A4, SMG8, SMPDL3B, SNRPC, SPDYA, STARD3, SYT4, TGS1, TMEM106A, TMEM68, TNFRSF13B, TNS2, TOMM20, TRAPPC14, TRIM15, TRIM31, TRMT61B, UBE2R2, VARS2, WHR1, ZBED8L, ZFAND4, ZFP57, ZNF257, ZNF3, ZNF676, ZNF684, ZNHIT3

Column: mmc1.xlsx-sTable_8-sTable_8
Genes (122): ABHD16A, ACSF3, ADAMTSL3, AEBP2, ANKRD13C, AP4M1, ARTN, ASB8, ATF6B, ATP5MG, ATP6V1D, AURKB, BTN3A1, C4B, CARF, CCDC186, CCHCR1, CCL4L1, CCL4L2, CCR5, CEACAM4, CINP, CLCN7, COPS7A, CRABP1, CSNK2B, DBF4, DDAH2, DDX6, DET1, DHRS11, DMPK, DNAJC18, DPH2, DR1, EFTUD2, ERBB2, ESYT3, EXOC6, FAS, FBXL20, FCER1G, FDX2, FHL5, FOXA3, FRRS1L, GOLT1A, GRK4, HAPLN2, HIP1, HLA-C, HLA-DQA1, HLA-DQA2, HSPA1A, HSPA1L, ID1, IFNAR1, IKZF3, INTS14, IREB2, ISG20, L3MBTL2, LRRC37A, LTA, MACF1, MALSU1, MARCHF8, MED1, MIEN1, MLST8, MMP16, MTFMT, NKAIN4, NME9, NYNRIN, PABPC4, PECR, PISD, PLD1, PMF1, PNP, POLR1H, POR, PPP1R11, PPP1R1B, PPP4R4, PROB1, PRRC2A, PSORS1C1, PTAFR, PYGM, RAB7A, RAMP2, RCHY1, RIPK3, RNF39, SLC25A44, SLC7A6, SMCHD1, SMG8, SORT1, SPATA24, SRRM3, STARD3, SWSAP1, SYT4, TMEM120A, TMEM190, TNNC2, TNS2, TREH, TRIM31, UPK3B, VARS2, WHAMM, WHR1, ZFP57, ZMIZ2, ZNF236, ZNF3, ZNF676, ZNHIT3

Column: mmc1.xlsx-sTable_9-sTable_9
Genes (18): AP4M1, CCHCR1, CCR5, DHRS11, DR1, HAPLN2, HLA-C, ID1, IFNAR1, LRRC37A, MACF1, NKAIN4, NYNRIN, PABPC4, PMF1, SLC25A44, ZNF3, ZNHIT3

Column: mmc1.xlsx-sTable_21-Results_for_downstream_mediation_analyses; mmc1.xlsx-sTable_21-Unnamed_5
Genes (6): APOF, BDNF, FAS, MPO, QPCT, SFTPB
